Paper: PMC9512962
Source: Rummagene, which extracts columns of genes from supplementary tables. Genes are given as human symbols even where the study used another organism, and not in the table's order.

Column: 12864_2022_Article_8888.nxml--Nearest_gene
Caption: When we examined 13 loci associated with COVID-19 [3**5**]  Associations between loci associated with COVID-19 susceptibility and severity* hits and the risk of pneumonia (N = 38,310)SLC6A20LZTFL1RPL24TMEM65OAS1TAC4DPP9RAVER1PLEKHA4IFNAR2
Genes (10): DPP9 IFNAR2 LZTFL1 OAS1 PLEKHA4 RAVER1 RPL24 SLC6A20 TAC4 TMEM65
